Paper: PMC6754917
Source: Rummagene, which extracts columns of genes from supplementary tables. Genes are given as human symbols even where the study used another organism, and not in the table's order.

Column: 4202563.f1.docx-0-ABCG2
Caption: Figure S1: structures of M7, M8, and M10. Figure S2: HPLC spectra of M7 (A), M8 (B), and M10 (C) and bitter melon extract (D). Table S1: in silico screening results of XKYS. Table S2: the gene list collected from online resources relating to T2DM. Table S3: information of each node in the component-target-pathway network  Click here for additional data file
Genes (21): ADRA2C ADORA1 ACE AHR ADRA2B ACACA AURKA AGER AR AKR1B15 AMY2A ACADM AKT1 ADRB2 ACOX1 ADRA2A AKR1B10 ACAA2 AKR1B1 ACHE ADORA3

Column: 4202563.f1.docx-0-AURKB
Genes (21): CAMK1 BLK CALM1 CCNA2 AURKC AZU1 CA13 CA1 CAMKK2 CA3 CA12 CASP3 CA7 CA14 CA9 BCL2 CA2 CA5B BCHE CA5A BCL2L1

Column: 4202563.f1.docx-0-CDK2
Genes (21): CYP2J2 CHRM4 CYP19A1 CHRM1 CHRM2 CHRM3 CSNK2A1 CRYZ CXCR3 DRD3 DPP4 CYP2D6 CYP7A1 CDK5 DRD4 CEBPA DRD1 CHRM5 DRD2 CPT1A CHEK1

Column: 4202563.f1.docx-0-DYRK1A
Genes (20): GCK GSK3B ESR2 FNTA FLT4 F2 F7 ELANE GCG ESR1 G6PC1 FASLG F10 GFER FASN FNTB HMGCR HMGCS2 HCK FLT1

Column: 4202563.f1.docx-0-HMOX1
Genes (21): HNF1A HTR2A INSR KCNA6 IRS1 HSD11B1 KCNA1 IL1B KCNA10 KCNA4 KCNA5 KCNA2 IL4 KCNA3 ITGAL HTR2B IKBKB HSD11B1L HSP90AA1 HTR2C IL6

Column: 4202563.f1.docx-0-KCNA7
Genes (21): MAOB KDM4C MAOA MAPK1 KDR LYN KDM4A KCNH2 MAPK14 MAPT LEP MAPK10 MBNL1 MBNL2 LCK MBNL3 MGAM LEPR MAPK3 KDM4B CCL2

Column: 4202563.f1.docx-0-MMP9
Genes (21): PIM1 PDE10A NR3C1 NR1H2 NOS3 NCOA2 PIK3R1 NOS2 PIK3CG NOS1 NQO1 PLCG1 PNLIP NFE2L2 PPARD PIM2 NR1H3 PCK1 PPARA NR3C2 PIM3

Column: 4202563.f1.docx-0-PPARG
Genes (21): PPP1CC PTGER1 PRKCQ PRKCG PRKCH PRKCB PTGER2 PRKCE PRKD1 PTGDR PRKCA PPP1CB PRKAA2 PPP1CA PRSS1 PRKCD PTGIR PRTN3 PRKACA PPARGC1A PRKAA1

Column: 4202563.f1.docx-0-PTGS1
Genes (21): SIGMAR1 SLC5A4 SLC2A4 SLC5A9 SIRT1 SLC5A10 SLC5A11 SCN5A PTPN2 SLC5A1 PTGS2 SCD PTP4A3 SIRT3 RELA SLC2A1 PTPN1 SLC5A2 SLC6A2 SLC5A3 RXRA

Column: 4202563.f1.docx-0-SLC6A3
Genes (17): STAT2 STAT3 SYK SOD1 TNF UCP1 TYR VDR TDP1 SREBF1 UCP2 STAT1 STAT4 SLC6A4 TFAP2A SREBF2 TOP2A

Column: 4202563.f1.docx-1-ABCA1
Genes (60): ARL6IP5 APOA2 ABCG1 ALOX5AP AK1 AR ABCB11 ADRA2C APOD APOC3 ARHGEF12 ACACA ADRA2B APOA5 AKT2 ALMS1 APOE ALDH2 ACSL4 ADIPOR1 APPL1 ADAMTS9 ACE2 ACACB ADCY10 AQP7 ADCYAP1 ADRB1 ARHGEF11 APP ADIPOQ ADRA1B ADRA1D ARRB2 ADORA1 ADIPOR2 ADRA2A APOM AKR1A1 ANXA6 AKT1 AOC3 ADCY5 AP3S1 AKR1B1 ARNT AGT ADRA1A ACTB ADORA2B ABCC9 ACE ABCC8 APOA1 APOB ANG AGTR1 ADRB2 ADRB3 AHSG

Column: 4202563.f1.docx-1-ATF3
Genes (60): CCR2 CD4 CBL ATP5F1E BTC CCL14 CDK11A CDKN1B CAPN10 CD8A CD38 BECN1 ATP10A CACNA1E BCHE CDK4 CDKAL1 CD14 CD36 ATP11B CCR5 BCL2 CACNA1C AXL CACNA1B CCK CAMK1D CACNA1A BCAT1 CALCR CAPN3 BDNF CCL2 CEBPB CBLB CARTPT AVPR1A ATP2A3 CA2 CASP9 CDKN2A BGLAP CCL5 C3 CCND2 CDK5 CAT BAX CACNB3 ATM CD40LG CDKN2B CACNA1G BSCL2 CACNA1D ATP5MC1 CD63 CAV1 CDKN1C BACE1

Column: 4202563.f1.docx-1-CEL
Genes (60): DDIT3 CS FFAR1 CXCL5 FBP1 F3 COMT CETP CHGA DPP4 COG2 FABP2 CYP11B2 CPT1A DGAT2 DRD5 CPE DGAT1 CPT1B EXT2 ENPP1 CXCR2 CLPS CRAT CNR1 CST3 FFAR2 DRD2 EIF4EBP1 CRTC2 ESR1 CFH EGR1 DIO2 CFTR CRP EP300 CTNNB1 EDN1 FABP4 MT-CO1 FABP6 DRD1 FGF21 DACH1 CYP19A1 CHEK2 CYP2C18 CNDP1 FASLG EPHX2 DOK5 DEDD F2 FDPS ENSA CYP3A4 ESRRA CCN2 FAIM2

Column: 4202563.f1.docx-1-FOXA2
Genes (60): HHEX HFE G6PD GIP HK3 GCLC GCK GCG HBB FTO FOXO1 GSTM1 G6PC2 HBA1 GLP1R FST GPR39 HIF1A GSK3B FXN GRN GPT GPR119 GHRL C5AR2 GANC GNPDA2 HK2 GANAB G6PC1 GNA12 GFPT1 GCKR HADH GHSR GCGR GH1 HIRA HERC5 HKDC1 HDAC1 GYS1 GIPR HCAR2 GPX1 GAD2 GPD2 H6PD FOXC2 HLA-DOA HK1 GPBAR1 GORASP1 GC HCRTR1 HCRT GAL3ST1 GJD2 GSTT1 GNB3

Column: 4202563.f1.docx-1-HLA-DQA1
Genes (56): HNF4A INS IRAK1 HSD11B1 CXCL8 IGF2 HMGCR HNF1B IGF2R IFNG IRS1 IDE HTR2B HTR1B IL2 HTR7 IAPP IGFBP1 IGFBP2 IP6K1 IKBKB ICAM1 IL4 IL1RN HMGA1 INPPL1 IGF1R HTR2A HSD11B2 IRF3 HMOX1 HNF1A IL1A IL24 INSR HSD17B6 IL10 IL11 HLA-DRB1 HRC HTR2C HSPA1A HP ILDR2 HSPA2 IL1B IL6 HSF1 IGF1 IFNB1 HSPA1B HLA-DQB1 IL18 IRS2 IL6R IGF2BP2

Column: 4202563.f1.docx-1-IRS4
Genes (60): LEPR KCNJ5 LIPF MAOB LDHC LPL MAP3K5 KCNJ15 JAZF1 ITGAX LIPA MAPK14 LRP5 MAPK8IP1 KRT18 KCNQ1 LPIN2 KCNA3 JUN KCNJ10 KCNJ9 LDLR ISL1 LCN2 LIN7C LBP ITGB2 LIPC MAPK8 LAMP2 ITGB3 KLF11 ITGA2B KCNJ1 MAPK3 KLF7 KCNJ3 LPIN1 MAFA MAPK10 LMX1A ITPR1 KIR3DL1 ITLN1 ITGAL MAP2K1 LIPE LEP ITGAM KCTD15 LTA LAD1 LARS2 LPA LGALS3 KCNJ11 KLF10 MAPK1 ITGA2 KCNJ6

Column: 4202563.f1.docx-1-MAPK9
Genes (57): ONECUT1 NPY PARL OGA PAX4 NEUROG3 MC4R PDE3B NR1H4 NOS3 MFN2 NPY5R NEUROD1 PCSK1 MTNR1B NR3C2 PDGFRB NPY2R MC3R MGAM MYD88 NFKBIB PCLO MGAT4A NOS1AP NFKB1 NR3C1 NOS2 MBL2 MT1A MTHFR PBX1 OPRM1 NAMPT NR1I3 NFKBIA PCK1 OGT MYC MSTN MTTP MMP9 PARP1 MC5R NRF1 NPY4R PDK2 NR4A1 CAPN10 NPC1L1 MMP2 PANK4 MTOR NOTCH2 NR0B2 NFATC4 NR4A3

Column: 4202563.f1.docx-1-PDPK1
Genes (59): PRKCE PSMD9 PTK2B PTEN POLD3 PTPN1 PPP1R3A PRKCA PTPRS PTPN11 PKLR PIK3R3 RALBP1 PPARD PIK3CA PRKAA2 PPARG RASD1 PDX1 PKM PIK3R2 PFKFB3 PRKCZ PYGM PRKAB1 PSMA6 PON1 PIK3CB PTGS1 PLIN1 PPARA PLCG1 RBP4 PROK1 RARRES2 PTH RAMP2 PLAT PON2 PIK3CG RAMP1 PRKAG3 PLA2G2A PIK3R1 PRKCD PRKAR2B PPP1R2 PROC PRKCB RAMP3 PPARGC1B PTGIR PI3 PIK3CD PTGS2 PRKAA1 PEA15 PINK1 PPARGC1A

Column: 4202563.f1.docx-1-REG3A
Genes (60): SOD3 SLC22A8 SCD SORL1 S100A12 SLC12A3 SELP SLC12A5 SLCO4C1 RYR2 RPS6KB1 RLN1 RETN SREBF1 SLC10A2 RPL14 SLC30A8 RXRG SOD1 SAT1 SLC19A2 SLC22A2 SHBG SORCS1 SOCS2 SHC1 REN SIRT1 RXRA SKP2 SLC13A3 SERPINE1 SPINK1 ZNRD2 SOCS3 SLC2A4 SCT SORBS1 SNRPB SLC9A1 SOCS1 SLC27A1 SGK1 SST SLC5A2 SLC2A1 SLC2A10 SOD2 RENBP SFTPA1 SLC5A1 SOCS4 SMAD7 SLC22A7 SLC2A2 SLC22A3 RRAD SCN1A SLC16A1 RXRB

Column: 4202563.f1.docx-1-STK11
Genes (51): TICAM1 TXNIP UCP3 TAS1R2 TNFRSF25 TG TMEM52 TNF TSC22D1 TIMP2 USF1 UCP2 TP53 TBXA2R WNT5B ULK1 TSPAN8 TCF7L2 TPD52 UCP1 STMN1 TLR4 TFAP2A TRIB3 TBC1D1 TRPM5 VWF ZMYND8 TGFBI VEGFA TF ZNHIT3 THBD TBXAS1 TXK TFRC XBP1 WFS1 TNFRSF1B TNFSF11 WRN TACR1 TAT TBK1 TRPC6 UTS2 WNT1 TNFAIP3 VDR TFAM TLR2

Column: 4202563.f1.docx-2-Nodes_1
Genes (33): FASLG PPARGC1A CPT1A G6PC1 ACACA PPARG RXRA PRKCD PCK1 UQCC2 SLC2A1 PRKAA1 BCL2 ADORA1 HTR2A DPP4 PPARA SREBF1 GCK PRKCE ESR1 SLC2A4 PRKCB AR NOS3 PTGS1 HTR2C AKR1B1 PRKCA PLCG1 F2 NOS2 INSR

Column: 4202563.f1.docx-2-Nodes_2
Genes (29): PPARD LEPR DRD1 LEP HTR2B UCP2 NR3C1 ADRA2C SIRT1 ADRA2A HNF1A CYP19A1 CCL2 GCG SOD1 HMGCR MMP9 TFAP2A HSD11B1 VDR IL4 ACE HMOX1 ADRB2 PTGIR SCD DRD2 ADRA2B CDK5

Column: ECAM2019-4202563.nxml--Gene_name
Caption: regulated by XKYS formula in the treatment of T2DM and its complications (Figure 2(c), **Table 3**  Main targets regulated by XKYS formula in the treatment of T2DM and its complicationsAKT1PIK3CGIRS1LEPMAPK1PPARGTNFGCGPTGS2NOS3PIK3R1BCL2ESR1INSRMAPK14MAPK3IL4PPARAPPARGC1AHMOX1SLC2A4CCL2F2MMP9PRKCDSIRT1SREBF1ARLEPRPLCG1PRKCAPRKCBPTPN1RXRAACACAFASLGPRKCEGSK3BIKBKBNOS2PRKAA1G6PCHTR2CPRKAA2UCP1ADRB2GCKHTR2AHTR2BPCK1PPARDADORA1ADRA2AADRA2BADRA2CDRD2HNF1AMAPK10NR3C1SCDSLC2A1UCP2CPT1ADRD1HMGCRPTGIRSOD1AKR1B1CDK5CYP19A1HSD11B1TFAP2AVDRACEDPP4PTGS1
Genes (76): MAPK3 GCG AKR1B1 HTR2A NR3C1 NOS3 MMP9 BCL2 PRKCE IRS1 PRKCB SREBF1 NOS2 UCP2 SCD CYP19A1 DPP4 MAPK14 ADRB2 PRKAA1 PPARG FASLG PPARD HNF1A ESR1 PIK3R1 IKBKB PLCG1 PPARGC1A ADORA1 HTR2B AKT1 DRD1 PRKCD SIRT1 RXRA MAPK10 ADRA2C LEP PTGS2 TNF SLC2A1 PRKCA TFAP2A GSK3B ACACA UCP1 PTPN1 F2 HTR2C PPARA MAPK1 SOD1 INSR IL4 AR PCK1 CDK5 ADRA2B ADRA2A PTGS1 CCL2 DRD2 LEPR ACE GCK HMOX1 CPT1A SLC2A4 G6PC1 PIK3CG PRKAA2 HSD11B1 HMGCR PTGIR VDR
